Paper: PMC7778974
Gene lists read by software from the paper's tables and supplementary files (Rummagene). Names were converted to human gene symbols, whatever the organism studied; row order is not kept.

Column: gkaa993_supplemental_file.docx-8-Target
Caption: data being sent over the network. A discussion of GraphQL benchmarking is summarized in **Supplementary Table S1**  Click here for additional data file
Genes (10): GPR21, SIGMAR1, DHRS7B, LTK, ALPK2, CDK15, HTT, TRAM1, SFXN4, ACE2
